Paper: PMC4082625
Source: Rummagene, which extracts columns of genes from supplementary tables. Genes are given as human symbols even where the study used another organism, and not in the table's order.

Column: 12864_2014_Article_6198.nxml--Gene
Caption: a chromosomal reorganization that has been fixed in the lineage leading to macaque (Table **3**)  Genes located in the MMU5 inversionTerm 1 (ER = 4.72)CXCL13CXCL11CXCL10CXCL9CXCL3PPBPPF4CXCL1PF4V1P67813ALBODAMKITTerm 2 (ER = 3.52)SULT1E1UGT2B4UGT2A3UGT2B33UGT2B15SRD5A3
Genes (17): ODAM, PF4, UGT2B4, CXCL9, KIT, SULT1E1, PPBP, PF4V1, CXCL13, UGT2B15, CXCL11, UGT2A3, ALB, CXCL3, CXCL1, SRD5A3, CXCL10
